Paper: PMC8500868
Gene lists read by software from the paper's tables and supplementary files (Rummagene). Names were converted to human gene symbols, whatever the organism studied; row order is not kept.

Column: 401_2021_2354_MOESM5_ESM.xlsx-GEP_PATZ1-Gene_Symbol
Caption: Supplementary file5. Supplementary Fig. 3 Expression of particular differentiation/proliferation markers: GFAP, MAP2, CD99, Desmin (DES) NeuN (RBFOX3): low, OLIG2 and Synaptophysin (SYP): modest. MKI67 levels were higher than in PA, but lower than the GBM subgroups (similar to PXA). Gene expression is shown as TPM (transcripts per kilobase million). H3.3 G34R, glioblastoma, IDH wildtype, H3.3 G34 mutant; H3.3 K27M, diffuse midline glioma H3 K27M mutant: pedGBM_MYCN, glioblastoma, IDH wildtype, subclass MYCN; pedRTKI, glioblastoma, IDH wildtype, subclass RTK I; pedRTKII, glioblastoma, IDH wildtype, subclass RTK II; PXA pleomorphic xanthoastrocytoma; PA_BRAF_Fus pilocytic astrocytoma with BRAF fusion (TIF 14413 kb)
Genes (583): ABCA8 ABHD12 ABR ACER1 ACOT7 ACVR1C ACVRL1 ADAMTS2 ADAMTS5 ADAMTSL2 ADD2 ADGRA2 ADGRB1 AGPAT2 AGTR2 AHDC1 AIF1L AJUBA AKAP14 ALDH9A1 ALG2 ALPK1 ALX4 ANAPC16 ANGPTL5 ANGPTL6 ANKEF1 ANKK1 ANKS4B APBA2 APC2 APOBEC2 ARHGAP28 ARHGAP29 ARHGEF2 ARHGEF4 ARL1 ARL15 ARL4C ARL4D ARMC9 ART4 ASAP3 ASB9 ASIC4 ASPA ASPG ASTN2 ATP4B ATP8B1 ATPAF1 AXIN2 B3GAT1 BANF2 BANK1 BBS4 BCAN BCAT1 BICC1 BLVRA BMP4 BMP8B BOC C1QTNF7 C6 CACNB1 CACNG7 CADM3 CADM4 CALB1 CAMK2N1 CAPN5 CAPN6 CARD6 CASP12 CASP4 CCDC141 CCKAR CCL21 CCPG1 CD34 CD55 CD79B CDC34 CDC42EP1 CDH15 CDH23 CDH7 CDS1 CDX1 CEND1 CEP126 CETN2 CFH CFHR3 CHD3 CHD5 CHDH CHRND CHST11 CILP2 CIMAP1C CLCA1 CLCA2 CLCN5 CLEC3B CLIC3 CLN5 CLYBL CNTFR COL14A1 COL21A1 COL22A1 COL26A1 COL9A2 COL9A3 COMP CPA3 CPAMD8 CRIP1 CRIP2 CRLF1 CRMP1 CST7 CXXC5 CYB5D1 CYGB CYP39A1 CYP4B1 DBX1 DCAF12L1 DCAF5 DDR1 DEFB124 DENND6B DGAT1 DIAPH2 DIO3 DIPK1C DIRAS1 DKK2 DLX3 DMBX1 DMKN DMTN DNAAF10 DNAAF11 DNAAF3 DNAAF4 DNAH12 DNAH6 DNAI3 DNAL1 DOC2B DOK5 DPF1 DPT DPYSL3 DPYSL5 DRAXIN DRC12 DRC7 DRP2 DTWD1 DYNC2LI1 EBAG9 EBF4 ECEL1 EDA EDA2R EFCAB11 EFNA5 EGFL6 EGFL7 ELAVL3 ELK3 ELN EMCN ENDOU ENO1 ENPP1 ENPP3 ENTPD8 EPHA2 EPHA6 EPPIN EPYC ERF ERP27 ESR1 EXT1 F11R F2RL2 FAAH2 FABP7 FADS2 FADS3 FAIM2 FAM117A FAM131B FAM227B FAM81B FAT4 FAXC FBLN1 FBXO17 FBXO33 FGF10 FGF17 FGF18 FGF19 FGF3 FGF7 FIBCD1 FJX1 FLNC FMO1 FRZB FSD1 FSIP1 FUT7 FXYD6 FYN GAB2 GABRG3 GALNTL6 GALR1 GAP43 GAREM2 GATA2 GATA6 GBP7 GBX1 GDF5 GFI1B GGT7 GHR GHRHR GNAS GOLPH3L GPC1 GPC2 GPSM1 GPX5 GRHL2 GRIK3 GSE1 GZMM HES3 HGD HHAT HIP1 HMGA1 HMGCLL1 HPGD HSPA4L IFFO2 IFT57 IFT74 IGDCC3 IGF2 IGF2BP2 IGFL2 IL11RA IL13RA2 IL17A IL36A IL7 INPP4B INS INS-IGF2 IQANK1 IQUB IRF6 ISCU ITIH5 ITPRIPL1 KCNF1 KCNG2 KCNH2 KCNIP1 KCNK5 KCNK6 KERA KHDC1 KIAA1549L KIF26A KIF3C KIFAP3 KISS1R KLK1 KRT23 KRT5 KRT6A KRT6B KRT71 LAPTM4A LARGE2 LARP6 LCA5L LCN15 LCN8 LDLRAD3 LEPR LGALS2 LGI2 LGR6 LHFPL3 LIMD2 LINGO2 LIPC LITAF LMNA LOXL4 LRRC28 LRRC4B LRRC75B LRRC9 LRRIQ1 LSP1 LTC4S LYPD6B MACROD1 MAD2L2 MAK MAPK11 MARCKSL1 MARVELD2 MC2R MC4R MDH1B MEIS3 MFAP4 MGAT3 MIDN MINAR2 MKX MMAA MME MMP27 MN1 MPPED1 MPZL3 MRGPRX2 MUC4 MUC6 MYCBP MYH6 MYL1 MYL11 MYMK MYO5C MYO9B MYOM3 NANOS3 NCAM1 NECTIN1 NEK11 NEO1 NET1 NEUROG2 NFATC1 NFATC4 NFIX NHERF4 NHLRC4 NKX2-2 NOL3 NOTUM NOX5 NPTX1 NPTXR NPVF NPY2R NRK NTN1 NUCB2 NXN NXPH4 NYNRIN OBP2B ODAD2 OMD OR11H7 OR2T4 OR2T6 OTOR P2RY6 PABPN1L PATZ1 PAX2 PAX6 PAX7 PC PCBP4 PDCD4 PDE10A PDE1A PDGFRB PDXK PEX19 PEX2 PFKFB3 PGBD5 PGR PHACTR2 PHC2 PHF19 PHLDB1 PHLPP1 PIGB PITPNA PKHD1 PLA2G1B PLA2G4F PLAGL1 PLCG2 PLEKHO1 PLSCR4 PLXNB2 PMM1 PNMT PPAN-P2RY11 PPIC PPP1R14C PPT2 PRAMEF12 PRDM16 PRIMA1 PRKG1 PROKR1 PRSS56 PSPN PTCHD1 PTCHD4 PTEN PTGER1 PTGER3 PTGFR PTHLH PTPN7 PWWP2B RAB28 RAMP1 RARA RASA3 RASSF2 RBM24 RDH5 RECK REM1 RERG RFPL4B RGS21 RHBDL3 RNASE13 RNASE7 RNF157 RNF170 RNF220 RNF43 RPH3AL RSPO1 RSPO2 RSPO4 RTKN RTL1 RTL3 SACK1H SAV1 SCGB1C1 SCN4A SCRN1 SCRT2 SCX SDIM1 SEC14L2 SELENON SERPINA9 SERPINB13 SERPINE2 SERPINI1 SFRP5 SH3BP2 SHB SHISA3 SHISA4 SLC16A4 SLC17A1 SLC17A3 SLC25A30 SLC26A7 SLC29A4 SLC35F1 SLC38A4 SLC52A1 SLC7A3 SLFN13 SLIT3 SLITRK6 SMCO3 SMR3A SMR3B SNX7 SOX2 SOX21 SPAG17 SPATA18 SPEF2 SPINK5 SPSB4 SPTLC3 SRPRB SSC5D STAT6 STMND1 SUCLG2 SYT10 SYT12 SYT17 SYT6 SYT8 TAGLN3 TBX22 TBX3 TEX9 TGFB3 TGIF2 TH THOC5 TIMP4 TINCR TLE2 TM6SF2 TMEM121B TMEM135 TMEM181 TMEM245 TMEM254 TMEM255A TMEM67 TMEM92 TNFRSF10C TNFRSF1B TNNI2 TNNT3 TPPP2 TRABD2B TRIM46 TRIM55 TRNP1 TSPAN8 TTC29 TUBB2B TUBB3 TWIST1 TWIST2 TYRO3 UBAC2 UBL4A UGT2B28 UGT3A2 UNC45B USP53 UTF1 VDR VEGFC WDR72 WFDC6 WNT11 WWP1 XG YPEL5 ZC2HC1B ZFPM1 ZIC2 ZIC5 ZMAT4 ZMYND12 ZNF423 ZNF442 ZNF503 ZPLD1
